Paper: PMC8082500 (part 2 of 2)
Gene lists read by software from the paper's tables and supplementary files (Rummagene). Names were converted to human gene symbols, whatever the organism studied; row order is not kept.

Column: Table_1.XLSX-Supplementary_table_S1-8-Gene_Name
Genes (201): PTS, GABARAPL2, FDFT1, PAH, PTGR1, ADRA1A, CRBN, GAMT, AHSG, FAF1, PAIP2, POLR2E, GSTA4, SNX3, FADS1, ANO1, HSD17B7, AMBP, TRAPPC5, RPRD1A, LAMTOR1, RSL24D1, TUT7, ETNPPL, UBA3, NAP1L4, RBP4, MASP2, A2M, PCSK6, ABHD2, LAMTOR4, MRC1, RNF103, ECHDC1, C19orf53, SLC25A27, BACE1, GPAM, ALAS1, CES3, ILK, DPY30, F5, DSG2, QSOX1, CYP2U1, ATOSA, TTC39C, DHCR24, R3HDM2, SLC41A2, ORMDL3, GCLC, CROT, THOP1, BTBD2, CD14, SERPING1, FN1, PGC, C4A, CHPF, GTF2A2, HMGCS1, LACTB, SMG5, FADS6, EIF2B4, PLEKHB2, APOE, RCL1, C5, ACSS2, EBPL, LPGAT1, GPC3, ALDH1A1, ABCA6, ITIH4, IL1R1, FLOT1, UGP2, PAPSS2, HSD11B1, ACTR10, KDM1A, AGT, IGFBP4, LGALSL, SC5D, ADAMTSL4, APOA1, LSM3, GNPNAT1, TBCB, NDRG2, GGCX, TGDS, EXT1, MOSPD1, FAM20C, PROS1, C2, NME2, MRPL43, CEP68, TM7SF2, FDPS, C4BPA, EIF4E, MASP1, SEMA4G, KRT18, ST6GAL1, NADK2, IFT20, MBNL3, STEAP3, GCA, ACBD6, MIEN1, HMGCR, SULT1A3, NEK7, LANCL1, DHCR7, KIF5B, RPP25L, NFYC, SDC2, CP, AOX1, TAF13, PNO1, PAICS, MT1A, VPS50, ATP6V1F, NSDHL, LGALS8, C3, GLRX3, SNU13, RPS6KA2, ANGPTL4, KCTD9, STIP1, ATP11C, KTN1, PCYOX1, SGF29, TMA7, PAFAH1B1, HSPA8, C9, GHR, MSMO1, TBC1D7, SERPINF1, TTR, PPAT, CYP51A1, CIDEB, MYO1B, CYP7B1, AACS, BOLA1, IDI1, ABCC1, MMP19, SMAD4, POSTN, PFDN2, CDO1, SPIDR, MRPL17, HRG, CARNMT1, NOP9, TICAM1, ATF5, AGPAT5, PPP1R3B, ACAT2, PHKA2, ITIH3, TF, MPDZ, ECE1, CLU, SLC38A3, CYP1A1, NID1, TNFAIP1, C4BPB, UAP1, GSS, MTMR2, AKR1C2, RFC5

Column: Table_1.XLSX-Supplementary_table_S1-9-Gene_Name
Genes (269): ISOC1, IVNS1ABP, MICOS13, SPIRE2, ATP5F1A, KCNH2, RAPGEF4, ICA1, TRAPPC2B, ECM2, RETREG1, ATP5PO, COX4I1, AEN, EGLN3, CYCS, NTMT1, HADHA, RAB2A, TMUB1, PDLIM1, ADCYAP1R1, METRNL, ANKH, SORBS1, TIGAR, PLA2G7, SAMD4A, IDH2, ADRA1B, SPON1, CD36, PSMC6, B3GALT2, GDE1, LRIG1, NEBL, SDHD, C1orf198, NDUFAF5, SLC35B4, EDNRA, RAI2, RNF144B, MFN2, DAPL1, CDH13, NID2, RASL11B, COX5B, WDR13, OSBPL5, PKIG, CCSER2, SLC27A1, NDUFS2, ACTC1, NFU1, AUP1, STK38L, CAMK2D, ITGA5, SMIM7, CPNE3, NCAM1, NDUFA1, C1orf74, STIM1, DLD, FHOD3, IMMT, ANKRD1, IRX3, GRSF1, ZNF32, MGST3, EMC2, SFXN4, ATP5MC1, SBDS, MDH2, CAST, WDR45, DSP, SIK3, KCNJ8, ACYP1, MRPS33, MPV17L2, GASK1B, SLC25A3, NDUFB5, RBPMS2, NDUFA11, GOLGA4, TCAF1, METAP1D, NNT, FBXW7, NCEH1, PLGRKT, MTERF3, UQCRQ, TTLL1, ZC2HC1A, MIGA2, MRPL16, DYM, NDUFB3, PPP1R3C, BMP5, RYR2, MRPS10, A4GALT, LIAS, FEM1C, POLDIP2, NDUFA8, ITGB6, CDK18, SDHB, MIX23, HK1, HDGF, ATP5IF1, VPS51, ATP5MC3, ELL2, SSBP1, TIMM50, S100A1, OLR1, TUSC3, EIF4G1, ISOC2, SERF2, RAB28, SLC41A1, HSPB6, NDUFS4, C15orf61, PDLIM5, UQCRC2, SLCO3A1, TSPAN12, HCCS, TRAK1, NMRAL1, NDUFA13, NFKBIB, SEMA3C, MT3, MRPL24, MDH1, CCNY, SLC25A12, NDUFB8, HMGN4, CDK14, RMDN1, MMP11, TIPRL, AMD1, TINAGL1, CNKSR3, TP53INP2, PTPMT1, RBPMS, MRPL35, SMYD3, GATA6, IL17B, EFCAB11, LAMB2, PRNP, TEAD2, PPIP5K2, PREPL, VDAC2, AKTIP, NDUFS1, FAR2, TOMM70, PFDN6, MGLL, NDUFA2, MTDH, CASQ2, MRPL46, OSBP, MRPL47, NDUFS5, COQ5, UQCR10, GAS6, ATP5ME, NDUFAF7, CDH2, OXCT1, DLAT, ARL2BP, PKP2, THOC7, IRAG1, POLR2K, MRPL39, RCAN2, NDFIP2, MRPL22, FECH, TSPAN18, VPS29, EHD4, NTAQ1, FHL2, CRYBG3, UQCRC1, GRAMD2B, COQ10B, ABLIM1, GJA1, NDUFAB1, SLC44A1, GPX4, MAVS, PLSCR4, PHLDB1, SLC16A7, APOO, TESC, NIPSNAP3A, PAM, UBL5, PTDSS1, COX16, ABCD1, STARD7, SAMM50, HSDL2, NDUFS6, CIB2, CAMKK2, PCBP2, HIGD1A, MPC2, NDUFA9, INPP5A, GNB5, ACOT9, ENTPD6, NUBP1, UQCRFS1, DCTN3, PYGB, DHRS4, NDUFB6, NAPA, KLHDC8B, COX5A, ADAP1, ADCY6, MRPL42, CPT1B, ASPN, ITM2A, HADHB, MLLT11, TCEAL1, TSPAN2

Column: Table_1.XLSX-Supplementary_table_S1-10-Gene_Name
Genes (935): CDCA7L, HECA, PSMA3, SLC8B1, UBA7, LIG1, ARHGEF1, TRRAP, HNRNPD, ITGA8, VPS45, ERO1A, PTBP3, ST3GAL5, CPNE2, RPS23, ELF2, NR1H3, CYRIA, SLC5A10, BLNK, PGM5, IQGAP1, LMNB1, BTBD10, WDR89, OGT, KLF16, UACA, LMO2, CWC27, SUN2, HMCES, HNRNPUL1, HECTD4, SYNE3, LENG1, TADA3, RPS4X, PDK1, DOCK2, TNFRSF1B, HBB, TCF7, SF3B6, TENT5C, TMEM150C, E2F4, CTRC, CASTOR1, RAB8B, LYN, MGAT1, PLEK, PLOD1, NR3C1, CSRNP1, PTPN6, GM2A, SAMD9, NPM1, SKAP1, DYRK1A, MCMBP, UBE2V2, PTPN1, PTPN12, UBE2L6, IL10RA, DNMT3A, RNASEH2B, MED7, RPL11, B3GALNT1, SMAD2, RNF19B, RPS12, GUCY1B1, SPRYD7, NFATC2IP, SUSD6, TLE4, SLC6A8, ZBTB7A, NIBAN1, FAM43A, RESF1, DNAJC14, LRIF1, EIF3E, GRK2, CSRP1, B2M, ENTPD1, TTC19, PPP2R2A, PAK2, ATP2A3, HNRNPA1, STK17A, GNLY, S1PR5, IQSEC1, RPUSD3, GPSM3, KLHL20, STAMBPL1, SLC4A7, CFP, RCSD1, POU2AF1, CCNG2, ASCC1, PARP2, AFAP1L1, MSC, UTP4, USP15, CYB561A3, CDC25B, ZEB2, RUVBL2, HERC6, CTSZ, ITGA4, DGUOK, TRA2A, PIM1, ACAT1, SLC22A17, DOK2, ADORA3, PSME1, ARHGAP31, RHOA, NSD2, CLEC2B, MSL2, NSA2, C1QA, LYST, DDX39A, PSMA1, HIVEP2, TBX21, SNRPE, RUBCN, MALT1, SNRK, TNFRSF11A, TMSB10, MTA2, PPP1R8, NRP2, CCDC88C, FMNL1, PAN3, PCNA, XPO6, ITGB1, NOP14, MICAL1, PSPC1, MMD, ADGRG6, ST6GALNAC4, JAM3, RPS3A, MYC, TPST2, ATXN2L, IPO5, CSF2RB, GLIPR1, TOP2B, CCL5, STK38, TMED2, IL27RA, API5, UIMC1, UST, USP1, PLSCR3, FICD, LRRK2, CCDC9, IFIT2, EDC3, SPNS1, MIER1, PARP1, TRIM21, SCPEP1, CSK, ATP8A1, TIMD4, PTGFRN, SATB1, RRP1B, USP2, DENND4B, RPLP2, CHST15, PHYKPL, MYH11, RECQL, PIP4K2A, NANS, TRAM1, USF1, TRMT1L, KMT5A, ESYT1, ERAP2, GOLT1B, DGKZ, BANK1, PACS1, RPS8, CAPN1, H2AZ1, CD4, SEPTIN7, LPAR1, MAGOHB, MED15, ABR, CDKAL1, HPSE, TP53RK, RPL4, TSPAN3, RTF1, MXD1, EDEM3, RNF149, DNAJA3, CNOT11, TMEM86A, ANKRD37, TUBB, RAN, MAP3K1, SNRPD1, GPR34, INPP5F, CNP, MXD3, PLCG2, UVRAG, ETS1, CARM1, ADAM19, VSIR, APBB1IP, MAGIX, LMNB2, TMEM47, DXO, OGFRL1, SYNJ1, MED14, FGD2, CD2, MCRS1, WDR82, TRAFD1, MPEG1, ABHD17A, ARPC4, PALLD, RFC3, TIPARP, DNMT1, RPA2, LY96, ZMIZ1, LYSET, NSL1, TTC13, ABCA1, PWWP3A, VHL, JAZF1, IMPDH1, NUP37, KLRG1, ARID1B, TIA1, FGL2, MFNG, FYN, GPM6B, MAPRE1, ARHGEF2, RAP1A, DDX6, ME2, IRAK4, CCL3L1, ITPK1, RNF146, ARHGAP4, NR2C2, SH2D3C, DYNLT3, STRADA, STK4, USP6NL, ARL6IP6, ITGAL, CFLAR, TAF1A, ITGB7, SLC12A4, EHD1, GRK5, B3GNT3, ZBTB1, SASH3, ATOSB, STK11, STK17B, PRPF38A, ETFB, BRPF1, INTS1, RASSF1, INPPL1, RPIA, SOS2, CFD, ECD, FRMD6, WASF2, RPS18, INPP5B, ELK3, SGPL1, FBXW11, ITGB2, SH2B3, LPCAT4, TCIRG1, RARRES1, CARS1, JAK1, SYTL3, UBE2Q1, CDKN2C, FRYL, FSCN1, NT5C2, RAB2B, CCT4, PMAIP1, GLCCI1, TAGLN, RBM17, NDUFAF2, CBX4, DAXX, WDFY1, GRAMD1A, STAT5A, UCP2, MSL3, BMAL1, WDR70, ACVRL1, RIPOR2, MKRN1, MYD88, ASH2L, CCNL2, EHBP1L1, RARS1, MRTFA, TRIM47, CELF1, SEPTIN1, GARS1, KLF13, CD68, SELL, NOP53, ESCO1, MFGE8, CREBBP, ME3, FADS3, DRAM2, ICAM3, ACTG2, NFKB2, EVI2B, PLD1, ITPRIP, RPS6KA4, LCP2, TFDP1, STMN1, PPP1R9B, ULK2, CD53, CD96, RUBCNL, SNRNP40, ADAM17, SMTN, NRBP1, KMT2B, ARAP1, PIAS1, TNIP1, ARPC5, NXT2, PRDM2, KAT2A, ZYX, NECAP2, KATNA1, CHFR, CENPI, TMEM131L, PIK3AP1, ERGIC2, CCR5, FUT8, ANTXR1, DENND5A, TNPO3, CNOT8, CSGALNACT2, PHF19, SAMHD1, LPXN, DDX39B, SELENOS, MANBA, PLEKHO1, TIAL1, PIP5K1A, NCF2, FSAF1, NPM3, PCED1B, USP18, SYNCRIP, NOTCH2, PITPNM2, CDK2AP2, MBNL1, UBTD2, LPCAT2, CRELD2, TMED9, OSTF1, RHOBTB3, CKS2, CELF2, FH, TMEM39A, ARHGAP25, BNIP3, CMPK2, USP14, SPCS3, TBC1D10B, ANKRD22, PRPS1, GNB2, CNN1, SWAP70, MTRF1L, FKBP5, AKT3, PRKCQ, DCP2, ARPC3, H1-3, IL17RA, XBP1, GZMA, SRSF3, VAMP4, ATF7IP, ZMAT2, S1PR1, SEC11C, TREX1, SMARCA4, IKBKB, RPS6KA1, ARHGAP27, DYRK2, MAML1, NELFA, ESS2, CUL2, CPSF4, VPS37B, PPARG, CD8A, GIMAP4, NCK2, PTK2B, RPS6KC1, PKN1, TIPE2, ATG5, RCN2, ARF6, WBP1L, SDC3, WEE1, KCTD20, RNF2, TAB2, SSH1, PINK1, GGA3, TGFBR3, TPX2, MAPT, CMTM7, TNFSF13B, SAE1, ERAP1, FERMT3, CFL1, RABGAP1L, SSR2, CD47, TBC1D8, MAP3K3, UBAC2, TUBA1B, EDEM2, PSME2, LAPTM5, PHF11, IFI35, SDF2, PRRC2C, IL18, RBM26, CA13, TSC22D3, DCUN1D5, RFC4, TRIM22, ACTR2, IRF9, CCM2, TCF4, KBTBD2, PRKCD, DNTTIP2, BAZ1A, MTF2, SPATS2, MED13L, CMSS1, KSR1, SH2B2, RSAD2, FES, PPP6R1, GBP2, GABBR1, SLC9A1, SEPTIN9, MAPKAPK3, TLR1, PARP14, DR1, EFR3A, PLPP1, IFI44L, CXorf38, GPR183, NUP85, NCF4, PRDX4, LAT2, DHDH, CDC42EP2, ZNF277, SSR1, SP110, SPI1, NCOA3, UTRN, ADPRH, MORC3, GLRX5, LY9, TGFBI, PHACTR1, RANBP9, ANTXR2, IFIT5, NMI, SMNDC1, ARMC1, SIRAL2, UBLCP1, TRPT1, GNA14, SOCS1, KIF2A, ZNF217, PITPNM1, AP2S1, CLDND1, MZB1, HIPK1, SMC4, NXT1, IPO7, ZC3H4, ANKRD44, DIP2B, S100A4, RB1, PPM1F, R3HDM1, TPM3, KLHL28, RAB10, PELI1, NFKBIZ, NCKAP1L, CCDC82, OLFML2A, USB1, SMG7, RASGRP3, CIITA, GPANK1, ACTR3, RASGRP1, CYBC1, GADD45B, JAK3, BCL7C, ARPC2, WDR91, SAR1B, MSN, ALAS2, DNAJC19, ALOX5AP, ADAR, ALDH1L2, GALNT1, DDX50, MAP3K14, FCER1G, ART4, ANXA1, ARHGAP15, ELF1, REXO4, SLF1, PTGS1, WRNIP1, KANSL2, PML, WDR5, CD86, SEMA7A, CKAP5, SBF1, NFKBIA, VCAM1, IRF5, F8, EIF3M, DYRK3, ZCCHC9, RPS9, UNC93B1, NBEAL2, CSNK1G2, ETF1, IFNGR1, CHPF2, RAC2, NOB1, NSMAF, PSIP1, CD5, PPP1CC, CEBPG, AIP, SNRPA1, ADCY4, FN3K, ADAM10, CLMP, RASAL2, SH3KBP1, GSDMD, DENND2D, CD3G, STX4, HSF4, ATF1, HMGN2, FLI1, PTPRCAP, MIDEAS, GRB2, MYO9B, CRLF3, KHDC4, C9orf78, ZNRD2, GAB2, SEPTIN11, ALOX5, DCAF15, SIPA1, SNRPG, RBL1, GIN1, BYSL, STK10, DYNLL1, RHBDD1, NEDD1, ARID1A, ERGIC1, QKI, NOTCH3, KBTBD8, RCC2, ARRB1, CDYL, CBLB, EIF3D, MGAT4A, SAP30, NFKBIE, IFIT1, FUNDC1, RPF2, BORCS6, HAPSTR1, GRK3, KLF7, CD247, GNAI2, PTGER4, ARHGAP30, NUP210, ARPC5L, SH3BP2, SEPTIN6, PIK3C2B, FAM50A, TRPC4AP, HYCC1, ADRB1, WARS1, G3BP2, DGKD, PIR, NKG7, SPCS2, FCER1A, SHOC2, FYB1, CSF1R, IRF1, MLH1, DNAJC18, PRR13, PTPN9, CTSS, MX2, HSP90AB1, CAPZB, TYROBP, INPP1, TRIP4, LCP1, HLA-DRA, SLAMF7, INTS12, TRAT1, SETD5, ARID5A, ORC4, TINF2, MYADM, ARPC1B, RFX5, BRIX1, STK26, SUMO2, POLR2M, RNF38, ARMC10, PLCB4, ACTA2, NUP54, RFX7, PTPN2, HSPE1, PLA2G4A, S1PR2, STPG4, ANAPC4, STX11, DENND6A, SERBP1, ZNF385A, NAGK, ARHGEF6, HACE1, CD48, EXTL3, BTBD7, IRF7, UBR1, RBM18, PTPRC, SERPINE2, GNB1, LCK, ETV6, EXOSC6, CSE1L, PRKD3, TMOD3, FHIP2A, DCAF10, FGFR1OP2, COLGALT1, LRCH3, CHRAC1, CAMKK1, CYBRD1, ODF2, YWHAH, PGGT1B, MOV10, CEP170, ACTB, TMEM154, POLR3C, VAV1, PARP8, ZFP30, HCLS1, PAPOLG, SNRPF, CAPZA1, MIDN, CYTIP, NFKB1, ETFDH, ERH, RAB33B, TMX3, POLR1D, UGCG, PHF12, JAML, LNPEP, ICAM1, AZIN1, TP53, NUB1, DCP1A, PPP1R12C, PABIR2, KIAA2013, EIF2D, MRPL38, WDR76, PRR14, CYTH1, UBE2W, HIC1, FBL, IFI44, CNOT9, PSAP, TOPBP1, STX12, CHST2, PDIA4, CALCOCO2, OTULINL, KRAS, LIX1L, XPO1, IPO4, YWHAZ, IL4R, EPB41L2, ARRB2, SEMA4D, HOOK3, SETX, FBXO30, MX1, SRGN, UBQLN4, LFNG, CD6, ADGRE5, CD3D, FEN1, ITGB1BP1, RPL5, TLR4, CTSW, TGFB1, RFTN1, SLC44A2, KLHL5, BRD4, G6PD, KMT2C, UTP11, ERCC4, BCL3, NAP1L1, TRIR

Column: Table_1.XLSX-Supplementary_table_S1-11-Gene_Name
Genes (366): SH3YL1, C15orf40, BEX4, MIGA1, MINDY3, ACE, BAMBI, RPP30, PRKD1, B4GAT1, GPC4, PKD2, CHCHD4, POMT1, PDPR, TMEM9, WASL, MAGEH1, GBA2, STK3, ISCU, ATP1A1, NEDD4L, IGF2BP2, ELMO3, ABHD11, DYNC2I2, IFT172, ACOT8, TRPC1, ACSF3, MRPL50, RARS2, ALS2, CDR2L, KIFAP3, NIT2, ADM, TXNRD2, SLC25A26, CRYL1, PRDX2, USP11, BCR, SYTL2, AGAP1, SLC7A7, ATXN10, TPMT, KIFC3, ABCB6, AAR2, COX15, AQP11, ERBB2, OPLAH, PLLP, MPPED2, GLIS2, NAP1L5, BMP1, PMM1, APBB2, RNFT1, VAV3, RHOBTB1, MBNL2, CLDN10, AKR1A1, TSPAN33, TMEM184C, PBX3, PRIM2, THBS1, IARS2, REXO2, POLR3K, CISD3, DCAKD, TBC1D17, PEX7, HSDL1, PTER, TBC1D12, EPB41L3, SLC19A1, PRKCI, TBC1D16, SGK1, SYNGR1, DDR2, HARS2, ANKS1A, AUH, PSMG3, TPRG1L, FAM81A, NABP2, FIBIN, CCDC91, KYAT3, ASRGL1, CALML4, TBC1D13, NCKAP1, SAT2, SEMA3B, PDZD11, ENDOD1, SFRP1, HOGA1, FRAS1, MRPS5, MRPL10, AGPAT4, SLC15A2, IFT88, GNA11, PPP1R1B, C1orf210, ROGDI, AHCYL2, MCAT, GALNT11, SCRN2, FBLN5, PPOX, PFKFB2, ASAP2, MFAP3L, NUDT2, ARHGEF16, PBX1, CTTNBP2, DHRS7, DYNLL2, PRXL2C, PARD6B, PCNX4, CTDSPL, DDOST, CA4, PCGF6, PTH1R, EFEMP1, PPME1, TMX2, SLC3A2, BMPR1A, PSPH, MXRA8, NAF1, BEX3, ZDHHC9, FBXL4, CFAP36, GGT5, RNF14, FBXO3, CHMP6, IER3, SIAE, MIPEP, ASPA, TRIP6, LRPAP1, NUP35, POLR2H, DEGS1, FAM131C, PLPP4, RNF128, DSTN, ARL4D, CPEB4, CXCL11, PLXNB1, PIGQ, MGRN1, SIMC1, SLC7A8, CIAPIN1, CLSTN1, PGAP4, RAB9A, WLS, ACBD4, PRKCE, PLS1, IGFBP7, ALDH1B1, SLC26A6, ADGRA3, PARK7, DAB2, RCBTB1, LDHD, CD164, FMO4, PLCB1, ANTKMT, CSRP2, PLAT, MORF4L2, DDRGK1, NUMB, CPD, RASSF8, TPCN1, PLEKHA6, COMMD6, WBP2, LAD1, KLC4, SLC25A23, SNRNP25, PTPRK, RAB29, ENPEP, MME, PLEKHG3, IBA57, ISCA2, BAIAP2L2, TWF1, CDCP1, APLP2, PDK3, DHX32, HOXA5, NOX4, RFESD, MYO6, PTRH1, UBXN6, FKBP9, MED31, CST6, PLEKHA7, TSTD1, KLHL13, KANK1, GPAT3, CLN6, TPP1, NHERF1, CYP4F8, CARD10, CHP1, IGFBP5, FNBP1L, GAS2L1, TEX2, MFSD11, POMGNT1, COX8A, SCAND1, ATP9A, EPS8, KCNK5, ITGA6, IMMP2L, ARHGAP24, DMXL1, IFT54, PLA1A, EVI5L, FAIM, KIAA0513, EPS8L2, SLC4A4, ADI1, TLR3, RETSAT, ACKR3, BCAR1, COBLL1, RHPN2, BDH2, PKP4, EMC3, PHGDH, ACVR1B, TMEM144, PPFIBP2, VSIG10, PRDM4, CNN3, MAGED1, NT5DC1, PNP, FZD6, CTNNB1, PALS1, DDR1, VAPB, LAMB1, FARP1, ARHGEF28, ACOX3, SLC30A9, ANXA13, ATP6V0D1, TDP2, DZANK1, ATP1B1, SPART, SHROOM2, SLC23A1, AKR7A2, FRMD3, SCIN, C12orf43, STK25, DNAL4, PAK1, NDRG1, CRIM1, SMS, PPA1, ERMP1, PLCL1, DEDD, MPZL1, SERINC2, PPP2CB, TCN2, RCC1L, GPT, MICALL1, UBL7, PPM1L, SLC16A9, ANKRD28, OXNAD1, DEAF1, SEPTIN10, PRR5L, SLC31A2, MICU2, FOXN3, HMOX2, PEPD, SLC19A2, MEAK7, RNF5, LMF1, GLB1L, BBS2, CA2, BEX1, ARF5, ZER1, GMPR2, DDC, KIAA1191, SLC35F5, P4HTM, CTBP2, SLC4A11, SETD3, WWC2, CDK3, XPNPEP2, FAM234A, FAM20B

Column: Table_1.XLSX-Supplementary_table_S1-12-Gene_Name
Genes (126): TENT5A, TMEM243, GLB1, B4GALT5, MIIP, MAP4K4, MARVELD1, CD276, LYZ, CTSL, DNASE2, CERS5, SLC22A23, PKIB, ADAM8, SLC39A13, FGFR2, LGALS3, PRDX1, NEU1, MDK, CSTB, CD44, ZDHHC3, CXCL14, CD63, SLC37A1, AP2A1, ATG7, MARCHF3, CAPG, IFI30, SLC29A3, MMP14, TIMP1, ADAMTS2, GSE1, METTL9, YKT6, NARF, LHFPL2, PLAU, ST7, ZDHHC18, PLD3, SPP1, ARRDC4, MYOF, SLC9D1, MVP, NRP1, EMP3, NALF2, FBXL19, ATP2B4, CD209, ADAM9, DRAM1, SLC10A3, RCN3, GFPT1, NCOR2, C5AR1, CDS1, RNF145, HK3, SNX11, FGR, CAVIN3, STING1, UBD, COL21A1, SLC39A1, ADORA2A, ATG10, SPCS1, COL6A5, PDGFD, TRAF3IP2, UBE2H, NPC1, MYLIP, COXFA4L3, LAMTOR2, STEAP4, GALNT7, IGSF3, MEST, LEPROT, FUCA1, PLTP, CCL2, POP7, TMED3, LIMD1, RAB34, NPC2, RELL1, HTRA1, FKBP10, TMEM63B, NOL10, SDCBP, MIF4GD, ASAH1, STAB1, HPS4, CTSH, GGA1, TOMM34, TSPO, SMPDL3A, GBA1, BGLAP, RAB23, TPM4, NR1H2, SMAD1, ETV1, IL18BP, CCL19, KRT14, FBLN1, RBPJ, VIM, EMILIN2

Column: fgene-12-628192.nxml--Gene
Caption: node importance scores in the Tibetan pig lung gene regulatory network are shown in **Table 6**  The top 25% of Snode genes in the Tibetan pig lung gene regulatory networkKLF4BCL6BEGR1TBX3EPAS1SMAD6MAFFCCN1GJA5JUNBCALCRLFOSJCADMRC2PECAM1TJP1CD93LHFPL6COL16A1PTPRBSMAD7MCAMHYAL2SLIT2HSPA12BPPP1R15AEHD2PHLDA2KANK3MMP23BLOXL1TBX2FAM171A1KDRMYO1CATOH8AGRNNPC2PLAC9SLC9A3R2
Genes (40): MMP23B, TJP1, KANK3, EHD2, PPP1R15A, PTPRB, MRC2, LHFPL6, HYAL2, GJA5, AGRN, PLAC9, NPC2, JCAD, NHERF2, JUNB, CD93, MYO1C, HSPA12B, KLF4, TBX3, KDR, PHLDA2, MAFF, ATOH8, PECAM1, CCN1, SMAD6, BCL6B, TBX2, CALCRL, COL16A1, EGR1, EPAS1, SLIT2, MCAM, LOXL1, SMAD7, FAM171A1, FOS
